Paper: PMC12284186 (part 2 of 3)
Source: Rummagene, which extracts columns of genes from supplementary tables. Genes are given as human symbols even where the study used another organism, and not in the table's order.

Column: 41467_2025_62135_MOESM4_ESM.xlsx-Fig_1a-Unnamed_50
Genes (121): COLGALT1, SEC31B, HIBCH, NPEPL1, SLC26A6, DONSON, TAF10, SPTBN1, PIK3C2A, EHBP1, PYCR1, TACC1, ANKRD33B, GIPC2, SELENOP, ALDH6A1, SRM, LAMB2, RECQL4, DYNC2H1, FOXO1, TEK, TJP2, NNT, ENPP5, MPP7, C3orf70, HSDL2, DDX11, SOWAHC, SNX30, SLC2A9, ANKRD13D, NME4, NOP2, AGL, ZYG11B, PLTP, NIPAL3, PUS1, CHAC1, ACADM, HSPG2, DENND11, MFSD6, RAD9A, SPATA18, SLC27A2, NEDD4L, PCK1, PCCA, NUDT12, SBNO2, IDUA, B3GAT3, PATJ, SCAPER, SEM1, CYFIP2, KALRN, DMXL1, AUH, PSMG3, PPFIBP1, KLF7, LGR4, MAP7, EVC, LRBA, RAB3IP, STX4, TRAK2, TSPYL1, FOXM1, ARHGAP24, KIF13B, EPS8, ADAM8, CALCRL, LRPPRC, GHR, RNF38, TRABD, TOMM20, TMEM44, PON2, SHFL, S1PR1, LIMK1, TCIRG1, UBE2C, MICALL2, BKGD, ENPP4, PRKAA2, DPP4, DOCK9, APOOL, TMEM38B, CLEC2D, PLP2, OCLN, CAB39L, RNF207, VAMP1, SH3BGRL2, ZNF83, TLCD1, ACADSB, FBXO21, LRIG3, EPB41L4A, MEGF9, FHIP1A, REC8, CCNG1, MYORG, SORL1, FREM2, ATAD3B, PELI2

Column: 41467_2025_62135_MOESM4_ESM.xlsx-Fig_4a-Unnamed_7; 41467_2025_62135_MOESM4_ESM.xlsx-Fig_4a-Unnamed_26; 41467_2025_62135_MOESM4_ESM.xlsx-Fig_4b-Unnamed_7
Genes (10): TCF3, KLF8, FOXC1, SNAI2, FOXC2, TWIST1, ZEB2, CTNNB1, ZEB1, SNAI1

Column: 41467_2025_62135_MOESM4_ESM.xlsx-Fig_4c-Fig_4c; 41467_2025_62135_MOESM4_ESM.xlsx-Fig_4c-Back_to_Navigation_page; 41467_2025_62135_MOESM4_ESM.xlsx-Fig_4c-Unnamed_8
Genes (6): ZEB1, ZEB2, FOXC2, SNAI2, SNAI1, TCF3

Column: 41467_2025_62135_MOESM4_ESM.xlsx-Fig_6b-Unnamed_2
Genes (1251): EIF3B, IL18, CPPED1, RAP1B, CISD2, CTSC, SEPTIN9, DDX47, PPIH, SDHA, ACBD3, EPHX1, CYB5B, THY1, PSMD12, PDIA4, MACF1, LMNA, NIF3L1, HSPA6, AHCY, AK2, SERPINF2, DNAJA2, DLST, RP2, ATP5F1B, SMARCA5, ALDH7A1, GLTP, USO1, NDUFV1, FKBP4, FKBP5, TOP2A, SNRPD3, RPS14, PGLS, RAB10, SHMT1, MDH1, LTF, HSPA8, HEXA, ARHGAP1, FABP5, A2M, PGP, DNAJB4, RPS23, PA2G4, DTYMK, HNRNPUL2, FUCA1, PRMT1, TSN, PARK7, POR, QNG1, AP2B1, FXR1, MOGS, RPL24, SSBP1, HLA-A, PIR, ANXA6, SPTLC2, XPOT, ADAM10, EIF3K, IPO7, IPO5, SH3BGRL, THBS1, LGALS3, HSPB1, HTATIP2, TMEM263, HNRNPA1, ECI1, HEXB, HSPA4L, PPA1, UBQLN2, EIF2B1, HSPA9, HMGCL, HOGA1, IRF3, ISG15, DOP1B, ANXA7, DYNLL2, CRYM, TSLIG1, HUWE1, HSPA14, UBE2I, ALK, CD9, IFT25, EIF2S3, CYCS, TBCE, AIFM1, CAPRIN1, XPO6, ERP44, SEPTIN2, FLNB, ADAR, ETF1, ERO1A, AGFG1, CNPY2, LACTB2, EXOSC2, PSMC1, IDH3A, MYO6, PLPBP, TAX1BP3, ALDH1B1, CYB5R3, SLC25A11, KARS1, GAA, UBE2N, STAT1, RTCB, TMEM109, NUCLEOLIN, XPO1, MPST, NAA15, MPDU1, PTBP1, C4A, GFPT1, EPHA2, SNRPA1, DDB1, PSMD13, ALDH2, ASH2L, NMI, GAR1, C1QBP, SART3, NRDC, PPOX, SEC23B, PSMB9, ARPC2, EPHB2, RAE1, H4C1, PTPN14, RPL17, LDHA, PGK1, NDUFS1, GAPDH, NUP155, PITPNB, GMFB, DGKA, ABR, PSME1, FN1, FARP1, RBM39, PLEC, RRP12, RPL7A, PDCD6, ESD, KRT2, CLDN1, HNRNPL, CTPS1, DPP3, DLAT, NIPSNAP1, RPS12, QPRT, SEC23A, EIF3M, BPNT1, BAX, MYH9, ATP5F1A, B4GALT1, PSMD14, ASAH1, AHSG, CDCP1, APRT, PFKM, HMGB1, CLUH, PFDN1, CTSB, CLIC1, CDC42, PSAP, PARP1, GLIPR1, CPOX, ARF6, LNPEP, OTUB1, DCTN1, SEPTIN7, COPG1, GCN1, BSG, SRPRB, PTGES2, EPDR1, SLC35B2, TPM3, PPP2CA, RPL27, GLRX5, PRKAG1, ALDOA, HYOU1, ISYNA1, PFN2, GGH, ECH1, CRKL, ACO2, NHP2, NDUFA10, PSMB5, ACTR1A, LTA4H, ABHD14B, PSPH, MYL9, POLDIP2, SNRPD1, TKT, PSMD11, SRSF8, IGF2BP3, ANP32E, LAMTOR2, SCARB2, HNRNPD, ARPC1B, CYC1, GSTO1, NDUFA12, RRM2, SF3B1, DDX23, LGALS1, MVP, LAMC1, MTCH2, TPR, QSOX2, HARS1, NCEH1, ANXA4, SPTLC1, PAPSS2, EEF1E1, FUCA2, GLRX, SPTBN1, KRT5, ROCK2, SEC61G, CCAR1, DECR1, SHMT2, NUP43, PSMA3, FDPS, SUPT16H, UBE2V1, TRIP13, UBA52, MMS19, SSB, ENO2, ATP5MF, OLA1, FERMT2, CTSD, DNM2, TPM4, RPL11, UBA1, TUBB, BLVRB, RAB7A, DARS1, CTTN, CUL1, PCMT1, ACOT9, MRE11, DDX39A, SARS1, PSMD5, PYGB, TAGLN2, NQO1, NPEPPS, BCAP31, CAPZA1, PKM, ETFA, FLNA, UMPS, LDHB, ILF2, TSG101, DHCR24, ECHDC1, ACLY, CNTNAP1, TMEM33, TUBB4B, PARP4, GSR, BUB3, CSNK2B, EEF1B2, NUP133, MYOF, LAMP1, GOT1, GLOD4, CASP3, PITRM1, RUVBL1, SRSF1, CNP, PCBP3, PFDN2, DDX18, PON2, PTGES3, SMC4, MYL12B, ACO1, IGFBP7, CS, RAB38, TCP1, GLS, PDIA6, PML, SRI, PDHB, ACTB, TFRC, LSM8, FBL, GLYR1, SCPEP1, RIPK1, REEP5, UGGT1, M6PR, PRDX1, RAD50, BYSL, IGF2R, FTL, WDR1, CFAP100, LAP3, MPRIP, AP1B1, WDFY1, HDGF, ACTR3, RTN3, PRKCA, RTRAF, ERGIC1, MRPL20, PKN2, USP47, GSS, BZW2, PRPF8, EEF1D, ELOC, RAB21, ITGB3, TMEM65, MRPL41, AGPS, ARHGDIA, YWHAQ, INF2, SRP72, RUVBL2, PDLIM5, SERPINB8, LRPPRC, RAB13, SPCS2, NDUFS3, ANXA3, TP53I3, OSTC, OCIAD1, RAB5C, EIF5B, RHOC, HBE1, LAMP2, SCRN1, SSRP1, CCT6A, GFM1, GET3, ESYT1, SRRM1, MGST1, PRKCSH, WASHC5, UBA6, ALDOC, RPS9, POLR1F, TRIP10, GANAB, FHL2, RPN1, RPIA, MT-CO2, KRT14, LRBA, PSPC1, AP1G1, ANP32B, MRPL43, ALCAM, IDH1, PRKDC, GORASP2, ITGB1, GNB4, UGDH, UQCRC2, CDK1, TPP1, ACAT2, ARCN1, NAP1L4, GLA, RPL23A, ARL1, GPX8, PDXK, ASL, MAPK1, FXN, RPL13, DNPEP, SOD1, RARS1, EEF1A1, COMT, DDX6, RBBP4, NUP205, MEMO1, PDIA3, MYL6, YWHAB, NCKAP1, RPL3, ABCE1, HLA-B, KRT10, SEC23IP, PSMD3, HNRNPAB, HSPA5, MOB1B, MYG1, HGD, CAPG, MYO1B, VAC14, HDLBP, H2BC21, GLO1, PEPD, CNOT9, TBCA, MRPL37, NAGLU, GBA1, TLN1, RO60, LANCL1, YARS1, LCN2, GLUL, XPNPEP1, PSMD6, TARS1, RPS8, UBR4, SOD2, CYSTM1, AKR7A2, IDE, PSMA1, EIF6, ARF3, SCCPDH, CSTF3, ANXA2, RPS25, NPLOC4, FKBP10, CKAP4, ARPC4, HSPH1, PLOD2, CTSZ, CLTC, PSMB4, TOLLIP, HNRNPA3, CYRIA, NEK9, ACOT1, NANS, ANXA5, TBL2, CSRP2, ERP29, RNPEP, ATP5F1C, RPS6, DCPH1, IPO9, COPS2, SMC3, GJC1, TXNRD1, ARL8A, HSPA4, EEA1, SEC24C, UROD, NME2, FDXR, PGAM1, C3, RANBP1, QARS1, PSMA5, PTPA, RPS3A, SPRYD7, ALDH3A2, SGPL1, POGLUT2, TRAP1, ANXA11, PUM3, RPL9, TMOD3, SERPINH1, TRMT10C, L1CAM, FAF2, DAD1, PAFAH1B2, ACOT7, FSCN1, HK1, KRT9, SMS, DYNC1H1, GALNT2, DSTN, MEAK7, DHX15, DDX5, EIF3A, IMMT, PAFAH1B3, DYSF, CSTB, CSTF1, PARVA, RPS11, PSMA6, ACTA1, NNMT, ZC3HAV1L, ABTB2, COLGALT1, ARPC5, PFAS, HADHB, TST, CTSA, PRDX3, RSU1, MYO1C, RPL30, NDUFB5, SLC25A12, OCIAD2, NAGA, DIABLO, DAP3, GNAI3, EIF3I, B2M, TRIM28, GRB2, DERA, PUS1, PFKP, NONO, KPNB1, ENPP4, CAPN2, TTC1, ASPH, HADHA, PSMD2, CWF19L1, PADI3, STIP1, RPL35A, RPL31, ELOB, COPE, ALDH18A1, MSH6, DNM1L, SNRNP200, USP9Y, CAPNS1, PGD, TTLL12, NPM1, ITPR3, PMPCB, EZR, PDCD6IP, SDHD, PEA15, UBE2L3, PRPF40A, PGM3, PDLIM1, NDUFA9, SLC25A3, ACADM, MSN, BCCIP, HNRNPK, PRPS2, TWF1, JUP, TPT1, FH, CARS2, TARDBP, RRBP1, YBX1, GARS1, PSMC3, GDI2, VCL, RPL22, MACROH2A1, TOP1, ATXN10, ACTN4, PSMB8, RPN2, HEBP1, PAFAH1B1, RNH1, PSMA4, WDR12, PRDX6, EEF1G, PDHA1, PCBP2, EHD4, MAT1A, PELP1, RPL12, CMAS, NAPA, RPL14, MRPS27, PGRMC1, PSMB1, RALYL, FASN, CCT2, USP14, AIMP1, HSD17B10, DNAJC13, TPK1, SEC13, ARMC10, BCAT1, GBP1, NUDT21, ARF4, MCM4, SUN2, CD82, CALM3, ADSS2, CORO1C, ACADVL, MAT2B, SKP1, WDR77, CALR, EIF4G1, AP1M1, TPI1, SNRPD2, SLC25A5, UPF1, IFI16, STOML2, GSN, APEX1, PSMA7, COTL1, PGRMC2, RAB29, CLTA, GFUS, MYL6B, PYGL, EFHD2, VAT1, TUBA4A, PHB2, MYO1D, RPS19, KRT1, SERPINB6, ACSF2, TAB1, PICALM, EHD3, TXN2, DDX39B, PABPC1, NSFL1C, TXN, MYPN, LAS1L, PDF, BCAP29, ME1, DCTN2, SEPTIN11, ITGA3, LYPLA1, AKR1B1, RPSA, RGPD1, SERPINE1, KHSRP, TRIM25, TXNDC5, ARFGEF1, CSE1L, LMAN2, CCT4, PPA2, H3-3A, KRT8, KRT16, PFN1, PLCB4, MRPL23, NARS1, PMPCA, NDUFA5, PABPC4, MAP1B, NAMPT, PSMD7, RBM3, DCTPP1, VPS35, RPS18, CD44, CAPN1, DDX1, SPR, LIMS1, NIP7, LSM12, NECAP2, CTNNA1, NACA, ARPC3, RHOB, PPP1CA, MT-ATP6, VARS1, DNAJB11, MGST3, ACTBL2, UBE2A, SEC31A, ALDH9A1, PPP1CB, PSMB3, SAR1A, RECQL, PPP2R1A, G6PD, OGDH, HSP90B1, SEPHS1, CNDP2, GNPDA1, HNRNPM, PRPSAP1, VDAC1, HSP90AA1, CCT8, CAPZA2, ENO3, RAB2A, ILF3, SLIRP, CORO7, TPP2, GTF2I, TSR1, GLRX3, PRDX5, HNRNPC, PPM1G, PGM1, PDLIM7, CPNE2, RBM8A, SAMM50, YWHAG, IVD, DAZAP1, NIBAN2, RAN, SYNGR2, EFTUD2, DPYSL3, THOP1, DLG1, NHLRC3, ACSL4, PCNA, ADSL, METTL3, RNF213, VAMP1, NT5C2, PPIB, YWHAE, CCT3, CAPZB, PPIF, GNPNAT1, GNAI2, PLS3, LIPA, ACSL1, HNRNPU, ATIC, CORO1B, EIF3G, SCIN, VDAC2, TUBA1C, SGTA, HIBADH, RRAGB, KIF5B, NME1, STK39, PLBD2, ADH5, MAGOH, TGM2, CKAP5, CAV1, HNRNPUL1, VPS29, ERLIN1, ERLIN2, COX7A2, NDUFB3, UBA3, HSD17B4, LGALS3BP, BLVRA, RPS24, GLG1, DPYSL2, UGP2, ACTR2, TUFM, PI4K2A, SEC61A1, RPS15A, GART, GSTP1, FAT4, EIF3CL, XRCC6, DHX9, NAXE, KIRREL1, RCN1, COPB1, CCT7, RPL7, CUL2, TWF2, XRCC5, PRPF4, CACYBP, VPS26A, TMED7, P4HA1, IDH2, SSR4, NUDCD1, SBDS, PSMC6, SF3B2, GSPT1, S100A11, ACTN1, P4HA2, DLD, CSNK2A1, GALE, PSAT1, NCSTN, LARS1, TMEM256, SGSH, CAVIN1, COPS3, GRHPR, ANXA1, PEBP1, IFI35, CYFIP1, GLB1, RPLP2, CRK, GNS, FBXO22, USP5, TAP1, WDR11, INTS3, RPL4, FLNC, PTPN11, FUS, PCYOX1, DDX17, KRAS, RMDN1, TBC1D15, UQCRC1, FTH1, ELAVL1, NUDT5, ALDH1A1, NIT1, COPS5, ITGAV, GGTLC3, RTN4, CLASP1, APMAP, CHP1, TALDO1, SPTAN1, RPS13, OAT, TPM1, TSLIG3A, PSMD9, GPD2, CNOT1, MDH2, FLG2, SMARCC2, ATP5MG, RPS3, COX4I1, TM9SF2, NAA25, PFKL, KRT19, AP3B1, HPRT1, RPL18, AKR1C2, VDAC3, CARS1, GPX4, RASA1, SRP9, PACSIN2, SEPTIN10, U2AF2, RPS2, ETFB, NDUFS2, GPX1, WARS1, IMPDH2, KRT80, HNRNPF, HSP90AB1, CRYZ, NIBAN1, TXNDC17, RRAS2, PCBD1, RPL5, SND1, NUTF2, PRDX4, ETHE1, HSPE1, LYPLAL1, CAD, LRRC59, MTPN, BKGD, ATP6V1B2, RPL15, ECHS1, LSM2, STRAP, AP2A2, CUL5, RAB3GAP2, GPS1, ATP1B1, TP53BP1, TRIP6, MYBBP1A, STT3A, HNRNPH1, NT5E, CFL2, RPL10A, RACK1, COX5B, IER3IP1, YWHAZ, ADK, PRPF19, EIF3F, P3H4, SAMHD1, IQGAP1, IARS2, ATP1A1, MRPL47, RAB11A, CAP1, LUC7L2, TWSG1, SPARC, COPB2, AARS1, LASP1, RCC2, ARL3, RAC1, SYNCRIP, APEH, PNP, SNRPE, VCP, KHDRBS1, DDX3X, RPL13A, TAGLN3, SFPQ, GDI1, LBR, EIF5A, RPLP0, LMNB2, ENOPH1, CBR1, FASTKD4, TUBB3, CANX, PTPN1, UQCR10, KRT18, MOV10, CLIC4, NIT2, DNAJC10, EIF3D, ERAP1, GSDME, PAICS, SDHB, PTK2, FAH, TMED10, SLC25A1, EDIL3, NDUFS7, FLII, CAT, SRSF3, RPA1, RAB6B, EIF4A3, HNRNPA2B1, GBE1, OGFRL1, SPCS3, MANF, SRP54, UBE2Z, ME2, LMNB1, AHSA1, TMX3, HSD17B12, NMT2, EIF2S1, EIF3L, NDUFB10, NHLRC2, HNRNPR, MYH10, CPSF6, ZC3HAV1, SUB1, SLC3A2, HSPBP1, ATP2A2, PCBP1, GLUD1, GGCT, AP3M2, SH3BGRL3, TRMT61B, PSMA2, UBE2K, ATP6V1A, FAM120A, TNPO1, CKB, TRIP12, ALB, SYNE2, EEF2, IDI1, METAP2, PSMB6, PTGIS, RPS4X, SUGT1, YWHAH, GOT2, EPRS1, NUDC, FABP3, EGFR, MRPL49, IARS1, SRSF7, PUF60, EIF4A1, RPL18A, HNRNPH3, SF3A3, ENO1, POP1, IKBIP, NDUFV2, CUL3, PAIP1, CAND1, HSPD1, RSL1D1, SET, TIMM50, RPS5, ACP1, TARS2, CHCHD2, PPIA, PTP4A2, NPC2, COX6B1, VIM, ABHD10, SQOR, GPI, PSMD4, CAV2, EIF4H, PGAM5, TBCD, MLEC, NASP, COPA, SYPL1, DDOST, DPP7, PHB1, NAGK, HSPA1B, P4HB, ANP32A, MCM5, ALDH4A1

Column: 41467_2025_62135_MOESM4_ESM.xlsx-Fig_6b-Unnamed_18
Genes (1247): KRT19, PCMT1, MACROH2A1, ATP5PB, RPS18, SLIRP, YWHAG, AP2B1, NCKAP1, SLC25A3, GFPT1, SLC25A12, AP1B1, QARS1, HSP90AA1, EIF5B, XRCC5, SERPINC1, ATP5F1B, LAMP1, MGMT, PSMD3, RPLP0, SF3B4, DNAJB6, ECH1, FDXR, ACTR10, UBR4, FGF2, ENO2, ATIC, SNRPE, CAPN2, ABHD14B, CMAS, PSMB6, COMT, MT-CO2, DCTD, SRGAP1, PRKCA, SLC1A5, STK25, SERPINB6, DDX17, KRT16, SRP54, HNRNPA2B1, ERAP1, NDUFA9, PPP1CA, INTS3, SNRNP200, NME2, RPL37A, PTGIS, MEAK7, PTPN1, ENO3, MANF, PA2G4, RFC3, GFUS, PON1, ABCF1, NACA, DDX18, EIF3L, YWHAH, TWSG1, PPP4C, FNTA, HSPA4L, TAGLN2, NSFL1C, GMPPA, ACTA1, SFXN1, PGM3, PCYOX1, CTSA, NARS1, ITGAV, MPDU1, H2AC20, CRK, MYL6, PRR11, PUDP, FAM120A, PELP1, PGP, TNFAIP2, ANXA11, FTL, PLOD3, EZR, ELOB, ARL3, SUMO4, COPB2, PRDX6, SRSF7, TFCP2, AKR1A1, HYOU1, DNMT1, BCKDK, L1CAM, CORO1B, ALDH1A1, UBE2I, CARHSP1, RPS23, SPTAN1, PBDC1, DCPH1, LNPEP, BLVRA, GALNT2, PABPC1, RPS3A, AP2A1, TUBAL3, H2AZ2, TPM4, RPS20, DCD, FLII, SHMT2, PTBP1, LGALS3, PLCG1, PKM, STAT1, DAP3, COPS4, ERP44, RPL23A, PSMA7, TSN, RPS6KA2, PSMD13, AK2, ACAD9, CSTB, MCM2, DNAJC10, LIPA, RPS5, ISYNA1, ACSL3, DYNC1I2, ISG15, VIM, DDX3X, DPP7, PSMC1, CLIC4, AKR7A2, PYGB, DPP3, C1QBP, PWP1, SEC61A1, RPS14, PMPCB, SEPHS1, PSPC1, PSMA6, ATL3, DCTPP1, PRKAA1, PTGES3, CNOT9, PACSIN2, RAB6B, FABP5, SUN2, PRPF4, DPM1, TMED7, CALR, RPA1, FAHD1, LACTB2, HEXA, PPIB, SSBP1, RAB8A, RPL28, GRB2, SRP9, SQOR, LRPPRC, FHL2, UBA52, PSMD11, PSMD1, CTSC, NAP1L4, HMGB1, NCBP1, APEX1, DLST, ADH5, CTNNB1, RPL5, THY1, CD70, SAMM50, RPL30, PSMB1, MYO1B, PSMA4, ERP29, RAB5C, IGF2R, SRP72, NAXE, TSLIG3B, LUC7L2, SEC31A, PSPH, RPL7A, PMM2, RPL6, HNRNPF, XPNPEP1, TMED5, KIFBP, COX4I1, TMED10, RPL36, PFN1, RPS6, SCCPDH, MRPL44, GTPBP4, GAPDH, ATP5MF, NUDC, PCNA, ACOT9, VCP, RAB3GAP2, P3H1, RHEB, TMEM256, RCC2, PDCD6, RPN2, MCM3, IPO9, SLC25A13, RPL9, PTPA, COLGALT1, RPL15, GSS, NPLOC4, SMC3, FKBP3, NPEPPS, PUF60, DIABLO, PRXL2A, MRPL4, UBA3, STIP1, IMPDH2, YBX3, HEXB, UAP1, PSMA3, NONO, TGM2, PABPC4, PAFAH1B1, MSN, PUS1, FASN, PICALM, ZC3HAV1L, GLRX3, SPCS3, FSCN1, GET3, NQO1, SLC3A2, PSMD6, UBE2M, ARPC1B, TUBB, GANAB, CYB5R3, ANXA4, CFAP100, ESD, DCTN5, RAB11A, PBK, ARHGEF2, SEPTIN2, ARPC5, HDAC1, CAT, GARS1, RPLP2, GJC1, DHX15, BROX, LAMC1, AGPS, PTPN14, GLRX, TMEM97, METAP1, SOD2, AP1M1, NIPSNAP1, PRKCSH, GPX4, C3, CAPG, HARS1, HNRNPA3, RPL13, KIF5A, ACTR3, ITGB1, TOP1, MRPL19, GORASP2, ME2, ARHGAP1, YWHAB, EEF1A1, HNRNPH3, PDLIM7, APMAP, EIF2S3, MYO1C, DDX19B, USP9Y, ELAVL1, ARHGDIA, GPX1, MACF1, B2M, RIDA, MAP1B, KRT9, MAP1LC3B, UFD1, HSPA1B, SLFN13, HLA-A, MYL6B, ACTR2, HSD17B12, DNAJB4, PSMD7, KRT1, FLNB, PCCA, H2BC21, ANXA3, ALB, TUFM, GNAI3, GRHPR, PCBP2, UBE2K, RCN1, ECI1, MYH10, GART, PTTG1IP, KRT18, HSD17B4, SYNCRIP, OTUB1, GRWD1, SF3B1, FLNC, USO1, LYPLA2, TKT, FKBP8, DDX5, RAP1B, MRPL43, PPA1, UBE2A, MAPRE1, HNRNPUL2, ACO2, MGLL, IDE, ZYX, LSM8, PPIA, RPS11, NME1, MYBBP1A, UPF1, PSMB5, MEMO1, RHOB, MSH2, EEF2, BCS1L, SNRPB, RPA2, PYCR2, PCBD1, ATP5ME, SLC25A11, HSPD1, PDIA4, PTK2, GGH, VASP, ITGA3, EIF3M, NIT1, DPYSL2, PAPSS1, ATP6V1A, TRIP13, DDB1, PPP2R1A, CAV2, VARS1, EPHA2, KHDRBS1, RAB7A, RPL12, HNRNPD, VAT1, RPL35A, PRPF19, SEC24C, PRDX3, U2AF2, CCAR2, VAPA, RAB21, STAT6, ITPR3, SCP2, RAB13, GNS, ROCK2, HK1, VPS4B, PSMD9, ANXA1, HSPB1, CYFIP2, PSMG3, SLC25A5, EHD4, RPS8, ANXA5, RRP12, EFTUD2, P4HB, RFC4, IGF2BP3, ILF3, TUBB2A, CTSZ, BAG6, UBA1, SCLY, IKBIP, EIF4G1, PDIA3, CAPN1, DSTN, PARP4, NT5E, CCAR1, RPS2, CSTF3, CCT4, ARFGEF2, NUP205, PSMA5, SMC4, LARS1, SNRPA1, GLG1, SCRN2, NOP2, TPP1, PSMD2, PI4K2A, GNE, RPS7, TFRC, CAPZB, FBL, G6PD, CTSB, SRSF8, ARL6IP5, RBM4B, ACBD3, LGALS3BP, HDGF, NUCLEOLIN, MYDGF, IPO4, XRN2, RPN1, COPE, PFKM, PEBP1, NDUFV2, KHSRP, SLC25A24, HNRNPK, LMAN2, GNPDA1, RACK1, RAB14, PGLS, CYCS, CCT7, COPA, SPCS2, ERO1A, ARL1, TBCA, CPNE3, DYNC1H1, CNPY2, CTTN, TWF2, IQGAP3, DHCR24, PSMD5, ARPC2, KARS1, CUL2, NDUFS2, TNPO1, PHB1, STAT3, MRPL20, ARF4, LMNB1, DLAT, PSMD4, NUP43, COPZ1, CORO7, PGRMC1, RPSA, RAN, ITGA1, NMT1, USP10, NRDC, ACADM, ENAH, TPM3, GOT1, ENO1, DDOST, MRPL23, DNM2, IDH3A, CAPNS1, TMEM263, LTA4H, HSP90AB1, GSN, PGAM1, CS, ACTBL2, SND1, YARS1, ACTN4, ABHD10, RPL22, KRT2, NIBAN1, PDCD6IP, VDAC1, TCP1, TUBA4A, POGLUT2, NT5C2, EIF2S1, RPL24, DHX9, RALY, PLEC, SPG21, ETFB, HACL2, PPP2R5E, TBCD, HSPA5, PARP1, FARSB, SNX2, MAGOH, SERPINH1, LDHB, FMNL3, MYOF, PADI3, RPS24, CSNK2B, CDC37, GNPNAT1, PRKRA, SEC13, SPTLC2, CBFB, RPS16, HSPH1, EIF4A3, CD82, UBE2N, PRDX5, PLOD1, CBR1, RTCA, RPL18A, PSMA2, LYPLAL1, RPS19, SMARCA5, RO60, PPP2R2C, ACAT2, DYNC1LI2, LPCAT1, RP2, BAZ1B, H1-3, GSTO1, HNRNPC, NNMT, HNRNPM, ERLIN2, RALA, FUBP1, PGD, IDH2, UBE2L3, DNAJC13, ANP32E, JUP, ABR, AIFM1, YWHAZ, ALDH2, SURF6, TMEM33, PFKP, RRBP1, RBBP7, PNPT1, ANP32A, RPS25, TUBB3, ALDH1B1, ACOT7, AP3B1, NAA15, GLO1, ASAP1, BAX, NDUFA6, TOP2A, MTCH2, DTYMK, RAI14, GLS, DNAJA1, TUBB6, CDC42, ANXA2, PSMC4, CISD2, ARPC4, PAICS, MOGS, GSTK1, HNRNPA1, VDAC3, QNG1, NMT2, ADSS2, PARK7, STRAP, FTH1, SPR, TST, PLIN3, BUB3, IPO7, NAPA, PSMB2, PALLD, USP14, BCAT1, UXS1, SMARCC2, ALDH9A1, RPS4X, SEC23IP, COPB1, COX5B, EEF1B2, UQCRC1, MYH9, RPL7, RGPD1, EEF1G, OAT, DDX47, AIMP1, CFL2, CRIP2, GPI, SEC23B, PSMB9, EPHX1, SCPEP1, TRAP1, MLEC, PSMA1, COPS8, DHX36, RIC8A, IQGAP1, VPS29, CSTF1, RNF213, RPS3, ATP1B3, SNRNP70, FAF2, CMBL, RPS13, LMNB2, RPL10A, CNP, PTPN11, PON2, PPP1R7, PYGL, CUL3, SMS, HEBP1, EIF6, NDUFA10, STRN3, PGRMC2, GDI1, TALDO1, IMPA1, ETHE1, RAC2, EHD1, HGS, DPYSL3, UBA6, AIMP2, CD59, HSPA8, KRT10, NAP1L1, RPL4, TAB1, EFHD2, ALDOA, ILF2, CPSF6, NSF, GAA, COPG1, RPL27, PSMB7, HSP90B1, EEF1E1, NOMO2, LONP1, FASTKD2, RPL13A, TRIM25, AKR1C2, LDHA, HSPA12A, GPD2, ACO1, HPRT1, FAM3C, CYB5B, NANS, MT-ATP6, EIF3A, SYPL1, BPNT1, PEPD, MRPL9, PITRM1, THBS1, NDUFB3, IFI16, CALM3, CHCHD3, RTN4, LRRC59, YWHAQ, RAB9A, MRPL38, PSMC2, PFAS, DDX6, TLN1, FLNA, CLIP1, CCT3, TPM1, SRP68, TMEM43, MYO6, CARS1, HSD17B10, SFXN3, VCL, GPS1, CNDP2, WARS1, CSNK2A1, PGK1, MATR3, SSB, CACYBP, FUCA1, ERGIC1, PPP2CA, NOC3L, TMX4, LMNA, MYL9, SARS1, NIT2, APOA1, OCIAD2, PRPF6, DCTN1, SRM, SCIN, RAB18, NUDT21, KRT6B, SART3, HMGCL, HSPA4, PLOD2, RPP30, PRMT1, WDR12, RBM34, CAP1, PEA15, SET, AKR1B1, ALDH18A1, RARS1, EEA1, RPL3, VDAC2, TRIP6, ATXN10, ARL8A, HBB, ATP5MG, MRPS27, HSPE1, SCARB2, IPO5, CHCHD2, ARF3, PRDX4, FUCA2, EIF4A1, KPNB1, RPLP1, GDI2, KPNA2, GFM1, STT3A, PSMB4, TPP2, HOGA1, HNRNPL, ARPC3, ARF6, ATG7, MYL12B, MTREX, CLIC1, AP2A2, IMMT, PRDX1, NDUFS7, ECHS1, RBMS2, PLEK, CCT6A, FH, ADPGK, RAB32, SRSF1, PYCR1, HSPA9, MDH1, MAGED2, TXNDC5, ACP1, CKAP5, DDX39B, RHOA, CSE1L, TMOD3, GSDME, SBDS, TMX3, EIF3K, EIF5AL1, S100A10, PCBP1, NDUFA5, AP3M2, RAB10, RAP1GDS1, DDX1, RNH1, CYRIA, NCEH1, TAX1BP3, PAFAH1B2, PDXK, SLC25A1, STRN, ETF1, SUPT16H, SF3B3, PSAP, RAB2A, GBE1, NAMPT, RRM2, PDPR, NUDT5, CAPZA1, UBE3C, KRT8, EEF1A2, UBE2E2, HAGH, SAR1A, FAHD2A, GLB1, WASHC5, TSLIG1, RPE, RRAS2, BLVRB, EIF3F, PIP, TARS1, OCIAD1, SPRYD7, CRYZ, CRYM, UGGT1, EDIL3, TUBA1A, PFDN2, SEPTIN7, UGDH, QPRT, RPS12, UGP2, RAB1A, OLA1, FAH, PSME2, FBXO22, NCSTN, SNRPD2, ACTN1, MAT2A, PHB2, SERPINB8, GLUD1, LANCL1, CTSD, P4HA2, ATAD3A, RPL11, RPS9, DNAJA2, F2, GOT2, PRPF40A, ACTB, MAT2B, PLD3, EIF3D, ANP32B, ALDOC, MAPK1, VPS35, RPS10, PSMD12, SHMT1, VAC14, IARS2, RPL18, SOD1, ATP2A2, PSMD14, IDH1, LAP3, PITPNB, SF3A1, GSR, ASAH1, EIF4H, PSME1, LAMP2, RPL10, PLBD2, ALCAM, DDX39A, RPL14, POR, ETNK1, RPL26, NASP, GLOD4, MCM4, SDHA, MGST3, COTL1, DDAH1, GALE, IDI1, DARS1, CAPZA2, SEPTIN10, HDAC2, NUP155, IARS1, FKBP10, UCHL3, PHGDH, ATP5F1A, RAD50, CKAP4, PPP3CB, NAGK, DCTN2, AARS1, ANXA6, ARCN1, RDX, RUVBL2, NDUFS1, CTNNA1, STAU1, MARS1, EIF3B, GAR1, SPTBN1, LBR, INF2, USP5, TIMM23, COPS2, YTHDF3, FKBP4, MOB1B, TAOK1, MCM5, ATP1A1, SEPTIN11, HDLBP, NDUFB4, HUWE1, RAB3D, XPOT, PRKDC, DDX42, EIF3CL, ALDH7A1, DLD, CDK1, YWHAE, CAVIN1, RPS15A, PDIA6, EIF3H, HADHA, CLUH, SNRPA, TXNDC17, ATP5F1C, CCT8, GSTP1, LGALS1, TXN, EPRS1, VPS26A, XPO1, M6PR, ACLY, RUVBL1, COXFA4, DECR1, RPS26, APBB1IP, SFPQ, EIF3E, PCBP3, DYSF, EIF3I, STEAP3, KRT5, CPNE8, TTLL12, RPL23, PNP, AP2M1, NDUFS3, TRAF2, DNAJC7, LAMTOR1, RAB29, SRPRB, NPM1, CANX, NUMA1, ACADVL, MGST1, RNPEP, EPDR1, CORO1C, TPI1, TXNRD1, NUP98, UMPS, CCT2, HNRNPU, CFL1, AHCY, USP39, GNAI2, RPL21, OSTC, H4C1, SYNGR2, SSRP1, HNRNPR, SUCLG2, CAND1, TJP2, KRT14, RPA3, HNRNPH1, PAIP1, EEF1D, RPL31, APRT, VAPB, DNM1L, NUDCD1, ACSL4, FDPS, S100A11, CAV1, SDHC, ENOPH1, MDH2, RPS21, OGDH, HADHB, SNX9, FN1, SEC61G, TPR, TPD52L2, PSAT1, ACOT1, RSL1D1, ASL, EGFR, RBM39, WDR1, ANXA7, CLTC, PLS3, UQCRC2, MTPN, HIBADH, MVP, NSUN5, SRSF9, CD44, GCN1, ACSF2, PDCD11, ACSL1, EIF3G, TBC1D15, KPNA5, HLA-B, SMC2, CAD, ESYT1, RIPK1, TBCE, ETFA, CTPS1, MCM6, PPP1CB, PSMB8, DDX21, BZW2, SUGT1, XRCC6, NCLN, PGM1

Column: 41467_2025_62135_MOESM4_ESM.xlsx-Fig_6b-Unnamed_33
Genes (755): RMDN1, NUP210, NCBP1, CAV2, COPS8, DNAJA2, SLC2A1, NPM1, ABHD14B, ACO2, PFN1, TMED7, HSP90AA1, RPS3, PAPSS1, PTGES3, HNRNPDL, LIPA, PSMB9, UQCRC2, EIF3I, ATIC, DLST, CAVIN1, PRDX3, TPI1, SRP9, RAP1GDS1, CYRIA, PYGB, MAT1A, PPP1CA, RPL27, VARS1, RAB21, PEBP1, RPS9, KRT10, SET, PNPT1, PDE4DIP, MTCH2, FTL, YWHAE, NAMPT, WDR1, VBP1, GNB2, YWHAQ, TNFAIP2, FASN, CTSB, NIBAN1, DYSF, PGAM1, CORO1C, KRT19, CDC42, RPLP2, ALB, MAPK1, PSMA7, PSMD14, ARL3, NDUFB5, PLOD2, PSMC6, SEPTIN9, QPRT, EFHD2, DHX9, ERGIC1, EEF2, TKT, B2M, LRPPRC, UBE2L3, H4C1, MYO1D, NIPSNAP2, TALDO1, CTSZ, ARPC5L, PSMD4, CAV1, GOLT1B, TNPO1, ITGB1, YWHAZ, OSBPL9, FLNB, HSP90AB1, COX6C, VPS29, RPA1, CD44, ANXA4, HSPA9, FTH1, PLOD3, ATP5PB, RNF213, PAFAH1B1, PSMD13, PACSIN2, TMED10, EFTUD2, RAB11A, DUSP3, DHCR24, ELAVL1, PTBP1, MEAK7, HNRNPD, NCEH1, SPTBN1, RPS4X, MDH1, ALDH9A1, MRPL19, DDX17, PSAT1, ABCE1, SNRPD3, S100A13, CAP1, PSMA6, NEURL4, CCT3, LDHA, ME2, BLVRB, PLBD2, COPA, CCT7, TMOD3, HNRNPA3, USP14, MAP1B, RPL28, MYOF, EPDR1, ARF4, CCT2, PLEC, GOT2, XRCC5, IPO7, MYBBP1A, MTHFD1, CKAP4, TFRC, AP1G1, LAMP1, HSPD1, GPI, HNRNPA2B1, VCP, NPC1, RPL7A, GSPT1, ATXN10, FBXO22, RPL13, MYL12B, KRT18, DDX3X, TAGLN2, PGRMC1, CCT4, TPR, WASHC5, UGP2, PARP1, CMAS, RTN4, KRT2, PADI3, CAT, ARHGDIA, NCSTN, TAOK1, CAPZA1, PML, XPNPEP1, HADHB, RPL4, CD82, STAT1, EPRS1, PKM, GLOD4, UBA52, DDB1, ATP1B1, FLNC, NDUFB10, GGH, NPC2, TOP2B, PLS3, ALDOA, PAICS, RAB5C, ANXA1, CTPS1, ZC3HAV1L, AKR1A1, FARSB, CCT8, PFN2, CNOT1, LOXL2, CYB5R3, PSMA4, REEP5, MYDGF, RPL22, GAPDH, ECI1, ANP32E, HSPB1, AARS1, TMED9, GLS, SHMT2, ATAD3A, RACK1, CTSD, HNRNPA1L2, EIF3F, VDAC2, USP5, NDUFV2, TMEM43, EIF2S1, BLVRA, QARS1, ABCD3, OLA1, HNRNPUL2, GSN, MT-CO2, SEC31A, SUB1, FLNA, EIF2S2, PDIA3, PSMD6, NME1, S100A11, PGK1, PDIA6, ACTN1, ARCN1, TPM1, AP2M1, ARF6, PSMA5, ELOB, CACYBP, PTGIS, RPS14, ACADVL, CBR3, CNDP2, LIMS1, VCL, PSMD1, M6PR, CS, PSMD2, MOGS, CNPY2, CAPZB, RPS2, PSMA3, NUDC, EIF5A, IARS1, YWHAH, IDH1, ACSL4, RNPEP, USO1, SRSF1, VDAC1, FSCN1, EZR, VIM, LACTB2, ENO1, U2SURP, MGST1, GSTP1, NME2, NUDT5, ENO2, MACF1, SSBP1, ISG15, H2BC18, SH3BGRL3, CPNE3, ARPC4, TCP1, FKBP4, LMAN2, NUCLEOLIN, RPS25, TFAM, PARK7, NDUFB9, MYG1, FN1, CLIC4, IQGAP1, NDUFC2-KCTD14, MTPN, DDX39A, CAPN1, IPO5, U2AF2, GSTO1, HNRNPH1, SEPTIN2, TUBB2A, H3-3A, TXNDC5, SQOR, HMGCL, ECH1, CD9, F2, GNAS, ADSL, STIP1, GAA, IARS2, LMNB2, DYNLL2, PCYOX1, PRDX1, CDK1, ATP1A1, PRMT1, SLC25A5, RPS6, EIF3B, GTF2I, ACTB, XRCC6, CSNK2A1, NT5E, CRK, ANXA5, COL8A1, ERP29, RPL24, KTN1, RPL18, NANS, CPOX, OCIAD2, RPN2, HSPA8, DCTD, SLC25A24, PEA15, CCAR2, CTSC, UQCRC1, PAIP1, PPIB, CYFIP2, ESD, CASP3, SDHA, PA2G4, RAB32, RARS1, MYO6, SAR1A, PALLD, PAFAH1B3, XPOT, LRRC59, COPB2, GLUD1, CCT6A, HSPA5, PGLS, AHCY, ATP5PD, ALDH1A1, GOT1, TMEM245, GDI2, ARPC2, TTLL12, ACLY, TPM3, HSP90B1, APEX1, GNAI2, RPS8, PLCB4, ILF2, ETF1, USP22, NUP93, BZW1, CD151, NLE1, DCTN1, ACTA1, SFXN3, AKR1B1, ARL1, DYNC1H1, RPS18, PPIA, RPL12, FKBP9, EIF3G, VPS35, UBE2M, LGALS3BP, GLO1, MANF, GCN1, MYL6, ARPC1B, PGM1, ATP5F1A, PGM3, ADK, APMAP, LGALS1, ARPC3, HIBADH, AIFM1, LMNA, SCIN, CLIC1, TRAP1, HMGB1, PSMD3, XPO1, RPS11, UBA6, GANAB, NIT2, C1QBP, NT5C2, RPL10A, EEF1B2, IMPDH2, ACADM, ANXA2, RNH1, SSRP1, CISD2, TFG, EIF2S3, NHLRC3, EIF4A3, RPSA, KRT8, YWHAG, CALM3, ASAH1, APRT, ITGAV, ENAH, GPX1, LPCAT1, PDIA4, CLTA, PRPF19, CANX, PRKDC, ACTN4, S100A10, PSME3, RPL23, EDIL3, PFKP, ADAR, TGM2, ANXA11, PDLIM1, H2AC20, RPN1, HNRNPH3, HDAC1, GSR, TIAL1, HNRNPR, MYL6B, TUBA1A, KARS1, PSMA1, NAXE, DNAJC8, EGFR, SBDS, PSMA2, KRT5, ALCAM, COX5A, TP53I3, CPPED1, ACTR2, ATP5MK, PAPSS2, PCMT1, STRAP, PSMD7, ERO1A, RHOB, SCPEP1, TOP1, ILF3, PEPD, IDE, RSL1D1, ESYT1, LTA4H, ITGA3, HSPA1B, SERPINH1, PMM2, SLC25A6, SERPINB6, VASP, G6PD, VAT1, RAB10, GFPT1, TMEM33, KRT1, FUCA1, HSPH1, TNS3, SOD2, TXNRD1, COTL1, CRYM, HARS1, PHB2, NACA, WARS1, IPO9, TARS1, PRXL2A, TSN, SPTAN1, AP1M1, KPNB1, SND1, RAN, CFL1, DDX18, HEXA, METAP1, CPSF6, DLD, IMMT, RPL5, ANXA7, ANXA3, GNPDA1, EIF4A1, RAB1A, PNP, ERLIN1, DNAJB11, MYH9, MOB1B, UBE2K, CRABP2, HNRNPL, PON2, SEC22B, SYNCRIP, PSMC3, TLN1, DSTN, RAB2B, PABPC1, MYO1C, RBBP7, PSME1, EIF3A, TWF2, ALDH7A1, FHL2, SRP54, CAND1, RPL3, RPL18A, RPLP0, BUB3, RPL6, SEC24C, DARS1, SMS, FDPS, PGD, GLIPR1, PRKCSH, RAC1, AFG2A, PPP2CB, DIABLO, AK2, MVP, RPL7, CTSA, RAB7A, ERP44, RAB18, ADH5, DPP7, LMNB1, ACTR3, CSNK2B, PICALM, EEA1, DPYSL2, SRSF7, LDHB, EEF1A1, IGF2R, DNAJC10, VAPA, RPIA, DDOST, GNS, GET3, NPLOC4, PCBP3, HSPE1, BPNT1, ANXA6, CAPG, PRPS2, THY1, IKBIP, PSMB4, CYCS, TUBA1B, H1-3, HEXB, UBE2NL, EEF1E1, CALR, RSU1, SNRNP40, FLII, PCBD1, ATP5F1C, ARF3, TRIM25, DCD, HNRNPC, CSE1L, RUVBL2, CRYZ, NXN, CAPN2, YWHAB, LAMP2, PSMB7, UBA1, PRDX5, SYPL1, IFI16, RHOC, MYL9, PSMB8, SUMO4, KRT9, GARS1, ACP1, KHDRBS1, PPA2, GLRX3, P4HB, LARP1, EIF3L, COPB1, FBL, ANP32B, ETFB, IDH2, EEF1G, PELP1, YARS1, NAPA, PRDX6, EEF1D, PSAP, RPS23, DDT, LAP3, PDIA5, MAGOH, NARS1, CD81, TXN, MDH2, CSTB, HADHA, NONO, SNRNP70, SEC61A1, PSMB6, CMBL, SOD1, ATP5MF, NPEPPS, AHSG, MYO1B, VDAC3, MT-ATP6, TPM4, CLTC, RUVBL1, OGDHL, HLA-B, UGGT2, RPL30, YBX3, SF3B3, RAB3D, TARDBP, PPP1CB, RCN1, MYH10, MSN, LOC102724197, GSDME, PDXK, NASP, FUBP1, PDCD6IP, PPA1, SLC25A3, TST, DNPEP, HNRNPK, ACOT1, NDUFA5
